Paper: PMC3198674
Source: Rummagene, which extracts columns of genes from supplementary tables. Genes are given as human symbols even where the study used another organism, and not in the table's order.

Column: 1750-1172-6-60.nxml--Unnamed_0; 1750-1172-6-60.nxml--Gene_or_subgroup
Caption: Methods for complement investigation are indicated in Table 4 and Table **5**  Genetic screening of the complement systemCFHCFIMCPC3CFBTHBD
Genes (5): THBD, C3, CFH, CFB, CFI
